Gene lists read by software from the paper's tables and supplementary files (Rummagene). Names were converted to human gene symbols, whatever the organism studied; row order is not kept.

Genes (616): ATF5, NCAM1, MYLK2, ARG2, CAMK2A, ASB12, PDE4D, TMEM63C, FZD10, C4B, HLA-DPA1, FDXR, NOTCH3, RPH3AL, NKAIN1, APCDD1, OLIG1, FHOD1, WWP1, PLEKHB1, NUPR1, PI16, MYH7, LRRC3B, JAML, PYGL, P2RX1, AKR1B15, CD2, ACTA2, GRK3, FRMD3, CDKN1A, GPD1, CAMK2G, ABLIM3, KCNJ11, LTK, TYRP1, TWF2, VWCE, STMN1, AAK1, NT5C2, RBM38, EIF4G1, SMPDL3A, ADCY4, CIMAP1B, WDR62, MAPK12, H2AC8, IMPA2, KLF9, NHLH2, ZCCHC24, NPNT, TUBE1, SLC38A1, PRODH, MSS51, PAAF1, LARP6, DVL1, HK1, CTH, TPPP2, MT-CYB, CFAP61, P2RY1, TNNT2, SLC37A4, BTG2, MEDAG, FRMD7, AMHR2, NRAP, TNNI3, FGF9, PFKFB3, METTL21A, H4C5, KLHDC7B, OXER1, KCNAB2, DUSP26, FOLR1, ERBB3, MAL, FLCN, ARRDC2, CCDC39, SERPINA5, CRLF1, RTN4R, FBP2, KCNJ12, PNMA6A, HSPB7, POU2AF2, PGAM2, TMOD1, ILDR1, ALDH1L1, ACTN3, ACP5, CACNA2D3, IFI44L, PPM1J, CMTM7, TRIM45, S100A2, RELT, CACNA1S, RIIAD1, BCAS1, HBG1, IGF2, TFF3, TRIM7, MYPN, C3, MYBPHL, SLC22A15, CKS2, GADD45G, KRT31, DDB2, PINK1, COQ8A, PITX1, LDB3, PF4, GSTM4, FGF21, LDHA, PFKFB1, PMS1, FMOD, PDLIM3, ORAI1, MAMDC4, ADPRHL1, UTRN, RNF157, MYH8, HBA2, IER3, ANGPTL4, PHKA1, GADD45A, GAPDH, PVALB, LRRC20, PRKAR2B, KLHL38, CCL14, MT-ND3, NABP1, AGMAT, PNMA8A, ATP2B2, SYNGR1, ARHGAP36, CTNNA3, DBNDD2, G0S2, CD38, NEDD4, OGFR, UAP1, SLITRK4, MT-CO2, TLCD5, CD52, MT-ATP6, MICAL1, DYNLT2B, LRRC17, PHTF2, BST2, ADH1A, INPP4B, EEF1A1, HPN, ZNF727, ALDOA, HCST, PRKCA, OBSCN, SLC7A2, ABTB2, MYADML2, DDX17, DYNC2I2, ADSS1, HLA-DQA1, SRSF6, KIRREL2, CMYA5, FBXO40, RUNX1, BEX2, ANKRD36, GSDMB, P2RY2, SPP1, H4C8, SHD, CLIC5, EDA2R, TMEM266, PCK2, IL17D, BMP8B, SLC47A1, GDE1, FMO2, KCNA7, WSB1, HBD, TNFSF13B, ODF2L, TNNI1, JPH1, ARL17A, HLA-DRB4, KLHL30, USP47, IGFBP6, NBPF15, PDLIM5, TUBB6, IL17B, UBE2D1, ADGRB2, PTGDS, AKR1B10, ATP2A2, FOXO4, PTPRF, TNNI2, HLA-DQA2, CCL5, PPP1R1A, ENOSF1, TMEM143, PHF21B, ATG16L2, RNPC3, PNPLA3, KIF1C, MYOZ1, WBP1L, MYO18A, INHBA, APOE, BDH1, ASB4, HK2, PLAAT1, RPRD1A, RIN1, MYMK, TRIM63, LDLRAD4, LSMEM1, CD36, TYMS, TNFRSF10B, MYL4, CENPB, SMG1, PEBP4, USP54, HBB, ATP2A1, MAOB, FPR3, MYL3, FRZB, TPM3, ARHGAP4, MYOZ3, ADAMTS8, CUEDC1, PDE4B, BAIAP2L2, TNFRSF25, TLE2, H4C13, UNC5B, EFCAB7, GPT, MLF1, NNAT, PPP1R2, LRRC38, KIF1B, HLA-B, SANBR, RXRG, PRG4, SCN1B, SYNE2, SPEG, H4C12, TNMD, TMEM233, NRIP1, TKTL1, KLF17, TPM1, C1orf21, CDH1, ITGA10, FHL3, PAQR6, MYH1, CHDH, MYBPC2, AIFM2, SNTA1, MYLK4, FNDC1, GTPBP2, PPM1E, PER1, MYOM3, DLL1, TSPAN8, DLK1, SULT1A2, SLC25A34, XRCC3, SLC25A5, NKTR, SPSB1, MT-ND1, NLRC4, GP1BB, GMPR, DHCR24, SSH1, CXCL12, ZGLP1, LMF1, ZNF358, DCLK1, ZBTB16, CCDC8, SLC25A12, PREPL, GDF15, DEFB1, BID, USP38, SFRP4, USP13, DUSP4, HMGCS2, MYH2, MKNK2, ANGPTL7, CBS, ANKRD23, RAB33A, SMTNL2, JMJD7-PLA2G4B, PDE4A, C10orf71, SRGAP2B, SYNPO, MDFI, CD24, MCRIP1, RABEP1, CXCR4, MYL5, TFRC, ATP1A2, MLXIP, MT-ND4, RPA1, GABRE, ELL2, ATP1B1, GSTT2, ITPKA, KCNE5, WFIKKN2, PTGIS, GZMH, MDK, COL1A1, PRUNE2, ANKRD1, LIPE, IGLL1, LGALS2, GBP2, AQP4, HLA-DPB1, SVIL, GNAZ, FEM1A, PLEKHA2, PYCR1, FST, GLUL, ALKBH5, RBP7, ARSA, IL32, PPDPFL, RSAD2, LOC400499, GSG1, AOX1, H4C1, NPR3, IRX5, EIF1AY, MYH3, CSF3, PNMA5, ATP1B4, NR1D1, PTPN3, CNN2, PYGM, ALAS2, ABLIM2, SYNM, TP53I3, ST3GAL1, RABEP2, LYPD1, NADK2, PPBP, MITF, HSPB6, RPS4Y2, PERP, PSAT1, BBC3, GAS2L2, MBP, C5orf58, DAAM2, CHRNA5, GSTM2, TBC1D10C, LGALS7, SRGAP2, SLC30A2, HACL2, UBE2B, KLHL34, XRCC4, RBP4, ETNPPL, FABP5, CLCN5, ARHGAP28, MYLK, ASS1, PGM1, EXOC3L4, PLCE1, DNAJB5, CCDC69, ZNF254, FHL1, HLA-DMB, SLC8A3, CIDEC, CLGN, FNDC5, MYBPC1, MAP2K3, KMT5C, LMO1, XAF1, IRF7, ASB2, MYL11, MX1, IFI6, H3C15, COX6A1, CA14, RPS27L, CIMIP2B, LAMP3, GZMA, MOCOS, MYCL, HCFC1R1, SHMT2, CHAF1B, CHRNA1, KIAA0930, TRIB3, RASA4, CCN5, AKAP7, PPP1CB, ZNF714, ARL4C, TNNT3, ADAP2, ZDHHC7, CKB, SAMD4A, SLC7A11, RYR3, POTEF, NNMT, PHKG1, SLC38A3, PGPEP1L, TAS2R30, MAPKAPK2, NEU4, AMZ1, GIMAP1, FOS, ABCA9, NOSTRIN, SCD, SLC4A3, SPATA18, SOX8, IFIT2, H4C2, HMGN1, MARCO, CES1, SLC26A9, PGM2L1, FANCE, NTF4, ACTN2, COL21A1, WTIP, CFAP46, ASNS, CPLX1, SOX11, SLC12A7, IFI44, TNFSF10, DPYSL4, MYL10, DIRAS1, FGGY, ILRUN, TMEM229B, ISG15, IQSEC2, CPT1A, AGL, CASQ1, SDSL, DUSP29, JAM2, GPC3, RPS4Y1, MME, KIZ, LPAR6, JAK3, UBE2QL1, BTNL9, AKAP9, OSBPL11, MB, C7, GFPT1, LY6D, PTP4A2, PDLIM2, PTP4A1, HPDL, SGK1, LMCD1, FABP4, TRO, TNFRSF14, LEF1, H3C2, DACT1, H3C4, ANKRD36B, COL19A1, CHAC1, AJUBA, IGLL5, MYO18B, DHRS7C, MYBPH, PRSS23, CEBPA, DMBT1, CITED4, PAQR9, TMEM52, DCAF6, FKBP5, ENO3, IL4I1, CRYAA, GSTT2B, PHGDH, DYNLL1
Column: 1471-2164-15-91-S1.txt--gene_symbol
Caption: (Table 2). The list of differentially expressed unique genes is shown in Additional file **1**  Additional file 1Complete list of differential genes (FDR < 0.05) in MDS muscle versus control muscle  Click here for file

Genes (20): GDF15, TRIM63, AQP4, ACTN3, MYH3, ATP2A1, ARRDC2, DMBT1, GLUL, FBP2, SMTNL2, MYLK2, TMEM63C, COL19A1, TRIB3, TNNT2, PYGM, MYH8, ANKRD23, DEFB1
Column: 1471-2164-15-91.nxml--Gene_name
Caption: CA, USA with Taqman Gene Expression Assays (Applied Biosystems, Foster City, CA, USA), (Table **11**)  qRT-PCR primersTBPHPRT1ACTBDESHMGCS2SHMT2ASS1TP53I3C3TP53HBBG0S2COL19A1PTPRFPPARGFBP2MT-CYBLDHAADCK3TNNT2ATP2A1DPYSL4FGF21TRIB3GDF15PFKFB3SUCLA2TK2

Genes (50): ACTN3, FMOD, MYL10, KCNE5, HBD, ITGA10, ANGPTL4, TRIB3, SERPINA5, CIDEC, ETNPPL, IL32, IGLL5, DEFB1, AQP4, FMO2, FABP4, MYH8, RPS4Y1, MYH1, SLITRK4, HBG1, FOS, GAS2L2, MARCO, RBP4, TNMD, PPDPFL, FNDC1, COL1A1, H4C13, ADH1A, C3, HBB, PRODH, ALAS2, CFAP61, HMGCS2, IL17D, GZMH, CES1, GDF15, ATF5, DPYSL4, EIF1AY, CD36, HBA2, FABP5, COL21A1, ADAMTS8
Column: 1471-2164-15-91.nxml--Gene_Name

Genes (22): HMGCS2, PTPRF, TRIB3, TNNT2, SUCLA2, G0S2, PPARG, GDF15, COL19A1, PFKFB3, TP53, LDHA, ASS1, FBP2, FGF21, COQ8A, SHMT2, MT-CYB, DPYSL4, TP53I3, ATP2A1, TK2
Column: 1471-2164-15-91.nxml--Unnamed_0

Genes (28): TP53, ATP2A1, HBB, FBP2, MT-CYB, C3, G0S2, COQ8A, TK2, COL19A1, ASS1, TNNT2, DPYSL4, HPRT1, DES, SUCLA2, SHMT2, TRIB3, FGF21, HMGCS2, PTPRF, GDF15, PFKFB3, TBP, TP53I3, ACTB, PPARG, LDHA
Column: 1471-2164-15-91.nxml--Gene_symbol

Genes (944): MDFI, CTH, OTUD6A, UCKL1, TNFRSF14, TRIP10, CMYA5, AKAP9, ARHGEF17, PDLIM2, MB, SOX8, LONRF2, CFAP107, BDH1, MMACHC, TMEM52, GRK3, KCNJ2, FILIP1L, SPIRE1, PLXNB2, KLHL38, COX6A1, KRT31, MYLK3, COL5A1, LSM10, DIRAS1, BOK, RASSF4, ASNS, TMEM63B, MYH2, MIF, ATP2B2, APCDD1, COMP, AMPD1, USP25, WWP1, FOLR1, DUSP4, LMO1, CCDC88B, PTGER4, KLHL29, CMTM7, DLD, ADAP2, VASH2, DMTN, PGPEP1L, GLUL, CACNA1H, MEX3A, JPH1, FOSB, PYGM, PPM1E, SPARC, UBE2G1, TOB1, ASB4, ALDH5A1, QDPR, CEP85, P2RY1, ST3GAL3, NR0B2, LRRD1, AAK1, ARFGEF3, USP47, FBP2, LIMK2, MYADML2, ATP1B3, H3C7, LGALS9C, NEU4, LRRC17, HLA-DRB5, EPB41L3, NICOL1, DUSP28, IRX5, VDAC1, CIART, CHODL, IDH2, EEF1A1, UCHL1, PTPN3, ANKRD2, HMOX1, MYOM2, HSPB7, ASB16, SLC25A25, ZFP36, IFI44L, ZNF727, REXO1, MGP, RNF41, PAQR6, LAIR1, PRR7, SLC25A11, LRFN4, PLEKHB1, FHIP1A, LRRC2, OSBPL11, MYOZ3, NEDD4, FAT1, PHOSPHO1, TRIB1, MT-ND1, PNPLA4, LRRC20, CEP170B, RPL3L, PDP1, OPTN, ATP1B1, PANK4, PRKAG1, ROGDI, SLC38A1, RAD23B, PPP1R1A, LDHC, BTNL9, HDGF, TNFRSF10B, AJUBA, FHL2, CSPG4, UCK2, P2RY2, SLC29A2, TIMP1, HSD11B1, FBXO10, RGS9BP, FBLIM1, ZBTB16, HTRA1, IER3IP1, SLC19A2, PPP1R27, RAF1, GPD1, GSTM2, KIZ, COL1A1, BCAS1, LGI1, LGALSL, SIK1, DDB2, FEM1A, PLN, TPM1, KCND3, PHKA1, TNFRSF25, VWCE, ADSS1, PI16, KRTAP3-3, ATP23, DHCR24, C1S, DCLK1, H3C2, COL19A1, SDHC, SCGB1D2, WTIP, PPCDC, CIMIP2B, LIPE, CFL2, BRF2, CRYAA, HOXC9, B3GAT3, HLA-DQA1, CD68, PYCR1, ERCC2, ENO3, TKTL1, CYC1, TMEM38A, MYL11, RABEP2, PGAM2, PNMA6A, RNF157, LDHA, TPM3, VGLL2, C1QB, AHR, ST3GAL6, MDK, ACTA2, BID, AKAP7, SNRNP25, CALML6, ADSL, CPT1A, TUBG1, ABLIM3, S100A13, TMEM108, SGK1, SOHLH2, CHI3L1, CNKSR1, MACIR, CSF3, GPSM1, DYRK1B, RNF212, TLCD5, CDKN2A, ATP2A2, GXYLT2, GADD45G, ZDHHC2, ABRA, RIN1, TYRP1, NQO2, CHST6, SNTA1, NT5C3A, DBNDD2, SH2B3, CAPN6, S100A2, ASB12, CTSZ, SCN1B, AOPEP, FHL1, IGF2, ABLIM2, RPA1, TRO, ATF5, CLEC11A, BANF1, PDK4, DUSP1, SAMD4A, LMTK1, EZR, CLYBL, NABP1, HOXA10, SDSL, PXDN, ALPK1, APOE, SELENOK, FNDC5, OLFML2B, RTN4R, ARMC9, TMED1, CLCN5, DSEL, GRB14, ARAF, PDE11A, GPD2, XRCC4, CXCR4, MYL3, ADPRHL1, NFYB, SGCG, DHPS, BBC3, TLE1, IGFN1, MYOZ1, TRIM63, MAFB, ANXA7, H1-7, STARD10, CCDC80, INF2, RELT, FZD10, YIPF7, HIBADH, CD79A, UAP1, MT-CO3, PGM2L1, TLE2, ILRUN, SLC25A5, NES, H3-3B, ACTRT1, SYNPO, PLCE1, GABRE, PITX2, KRTAP19-2, ZNF428, IL17D, ART5, ASPN, SMPDL3A, MT-CO2, MID1IP1, H2AC8, SNAI3, XK, SVIL, SCN4A, ITPKA, LAMA4, ANKRD46, IFI6, ACACA, ARSA, ABTB2, MCRIP1, TUBA4A, TMEM60, GAS2, CHRNA1, WFIKKN2, MAPKAPK3, IFFO1, GDF15, OSER1, TP53I3, UBE2S, VAPA, CACFD1, MSRB3, CLGN, MYBPHL, PRSS36, CA2, KCNA7, KRTAP3-1, AGL, CD163, MRPL38, ZNF784, CCL2, AIFM2, ASB8, PKDCC, GTPBP2, MRPL11, B3GALT1, MRS2, IDI2, CHDH, IFI30, ANTXR2, IFI44, TNNI2, COL5A2, ARRDC2, CACNA1S, PHF21B, CCL21, NNMT, MT-ND2, FKBP5, PRUNE2, C5orf58, PREPL, PNMA8A, TMT1A, BOLL, ZMIZ1, SHD, ANXA8L1, TSPAN8, SH2D1B, ANKRD1, MT-CYB, EDA2R, CEACAM20, FUNDC2, XAF1, CTDNEP1, SYNM, SCGB1D1, GFPT1, MAL, CNN2, TPSAB1, FST, USP38, OR5L2, KRTAP19-8, C11orf96, TMEM200A, FRZB, MEST, NIPSNAP2, AKR1B10, SLITRK6, CD24, AMHR2, ALDH1L1, KIRREL2, LY6D, RCC2, FLCN, RPL3, SMIM19, SETDB2, PITX1, FKBP3, CYP17A1, THY1, DEFB1, TMEM143, MPP7, MYLK2, EGR1, DMBT1, MAP2K6, ACTC1, SUB1, SMTNL2, ASB15, ASB2, GATM, MACF1, RASA4, ANKRD37, FEZ2, NEURL1B, NCAM1, ARHGAP36, RCSD1, PSAT1, METAP2, NEFH, PPP1R2, MYPN, SCT, GGT5, FKBP4, SLC7A1, OLIG1, EFCAB7, MYCL, SYPL1, MAGED4B, SLC25A12, SATB1, MYH1, ACTN3, CDCA7L, KLHDC4, ADRB2, APIP, USP15, IRF7, SHC1, ART3, BAX, SLC38A3, MYLK, TNNC2, H3C15, MICALL2, DNAJB5, NKAIN1, MS4A7, TMTC4, TMEM182, CNST, CHAF1B, XPO4, DUSP26, CUTC, PER1, HES6, ATP2A1, PITX3, CDK6, PACSIN2, LDAF1, LARP6, MRPS15, SACK1G, FXYD1, VEGFD, LDHD, CCNG1, GAPDH, SLC24A2, ERBB4, C19orf47, PRKCQ, METRNL, SUCLA2, AAMDC, FSCN1, GP1BB, RTN2, APOBEC2, EXOC3L4, SLC34A3, POU2AF2, NOL6, DPYSL4, VGLL3, IMPA2, PYGL, TNNI1, DUSP29, PARP10, USP2, PPFIA4, SIRT2, HLA-A, ERBB3, SERPINH1, FKBP2, MYLK4, C10orf71, PPP3CB, MT-ND3, UBE2B, MYMK, CCDC3, AEBP1, TGFB3, KBTBD12, POMP, NADK2, SOX11, S100A12, CLIC5, NUPR1, CYRIA, MYBPH, PDE4A, NNAT, CEBPA, ISG15, LEF1, PHTF2, CERS6, FBXO40, MICAL1, FHL3, PKIA, PLEKHF1, FITM1, PCK2, HMGN1, GREM2, KLHDC7B, SRPX, DAB2, GPT2, LAMP3, SINHCAF, TTC24, SPEG, GSTT1, TNNT3, PAQR9, PDLIM5, UBE2E3, GRB10, NIPSNAP3B, PREP, MYOT, POTEF, SYNGR1, KCNAB2, POLR3K, PARP14, ACP5, S100A8, NPHS2, MACROD1, FRMD3, BTG3, PEBP4, PGM1, TYMS, HPN, RHOBTB1, CITED4, PCYOX1, NAB2, NPHP1, SESN1, SLC36A1, LDLRAD4, PERM1, ACADS, PAIP2B, TAPT1, TMOD4, CAV3, HJV, DNAJB6, CAPRIN2, GPD1L, USP13, C3, MBP, GAMT, COL6A1, ATP8A1, KCNJ12, DLK1, CPLX1, BIRC5, TMEM266, FPR3, APOC1, C12orf75, SHMT2, CD3D, PLAAT1, AKR1B15, PDZRN3, MYOF, TUBA1C, C1orf21, DBP, MT-ATP6, ATF3, ARHGAP4, FAM167B, SLC12A7, NBPF15, PHKG1, ZNF671, C4B, ANGPTL4, COL10A1, CSF1R, EMC3, FABP7, NR1D2, ING2, RAB33A, SPATA18, RPL22L1, FGF21, MTCL3, ABHD14A, TUBA3C, RXRG, LDB3, TNFRSF12A, WNK2, BZW2, CCN5, CD276, NTF4, PDLIM1, TRIB3, GADL1, P3H2, S100A9, ANOS1, KLHDC3, ATP9A, CFHR3, MYBPC2, SLC7A2, MYH3, HSPG2, ZNF157, PTP4A1, PGLS, FGF9, KCNN2, SLC24A3, AQP4, PLAU, SERPING1, PRODH, DIXDC1, GOLGB1, ACAT1, DCAF6, SPP1, PPP1R1C, IL10RA, NLRC4, COL4A2, FGF13, TRIM7, MXRA5, PNMA5, MRPS18B, MAPKAPK2, RITA1, BLTP1, TMEM229B, ELMOD3, PERP, PPDPFL, NOTCH3, GBP2, CDH1, LMOD1, SDHB, H4C12, THNSL2, SLC37A4, NHLH2, GATD1, GRID2IP, SLC7A11, KRT80, LOXL2, OXER1, TMEM86B, CLIC4, NMRK2, IRS1, KLHL34, TWF2, ATP1A2, MLLT11, DYNLL1, LRP1B, TUBB6, CYP3A4, UNC5B, NBPF10, JAK3, H3C4, PPIA, COL18A1, ALDOA, P2RX1, STMN1, DYNC2I2, CD38, MEX3D, UPK3A, CHPF, BEX2, CCDC8, CAPG, CA14, ADHFE1, CCDC69, CLCN1, METTL21C, MLF1, FDXR, AGMAT, NEK10, LRRC3B, RPUSD4, CTF1, COQ8A, MROH7, TMEM63C, TSPAN7, CORO7, PABPC1, CISD1, CCDC39, COL1A2, UBE2D1, PMF1, COL4A1, CFH, ALPK2, SLIT3, MAPK12, ADGRB2, C1R, KMT5C, TCEA3, NAIP, CASQ1, MTFR1L, MX1, NKAIN2, PPP1R3A, ANKRD23, DLL1, CHAC1, PDLIM3, RAD23A, OR2H1, KCNS3, ZNF254, CDKN1A, LMCD1, CRYM, PPM1J, CUL3, CD44, PENK, ORAI1, TYROBP, TBC1D13, RUNX1, UBE2D4, NR1D1, SLC45A3, LRRC69, TENT5C, MAOB, RNF123, GDNF, PRKAR2B, RBM38, PFKFB1, MC1R, TMOD1, MASP1, SAR1B, SLC30A2, ASS1, MITF, COL3A1, MYL5, ARL4C, LGALS7, BHLHE41, ZFP36L1, GADD45A, KLF9, NRG4, CLSTN3, OBSCN, DNAJC19, GSTM1, COX10, FDX1, ASCC3, TEP1, FHOD1, TNNT2, IQSEC2, PTPRF, TPSD1, MYBPC1, MOCOS, SLC4A3, GMPR, GSTM4, IKZF2, COQ10A, HMGCS2, DHRS7C, SUCLG2, SIX2, POPDC3, USP24, PCLAF, IER5, MVP, PXMP2, CAVIN3, COX6A2, PPP2R3A, CYP4B1, GPC2, JAM2, SRGAP2B, MN1, ANO5, MAF1, RASAL3, MKNK2, FKBP10, PTGIS, CHRNG, DEMA1, CD86, LDHB, PANX1, CBS, XTBD1, IL17B, FANCE, FOS, RILP, MYH8, CCDC136, TNFRSF21, NPNT, DOK5, LMF1, RBP1, SELENOW, CAPN3, DCUN1D2, MYL4, CIMAP1D, TOB2, LZTS1, OLFML2A, PLCD4, IGFBP6, LSMEM1, THBS4, RTN4RL1, OGFR, ARHGAP45, SRGAP2, LAMB1, C14orf180, MOB4, FRMD7, SNCB, CAMK2G, SMCO1, TFRC, SLC22A15, PPIAL4A, IL4I1, FAM216A, GHR
Column: 1471-2164-15-91-S3.txt--gene_symbol
Caption: samples are more widely accessible. Using the statistical test RankProd we identified 455 and 6**3**  Additional file 3Complete list of differential genes (FDR < 0.05) in MDEL muscle versus MDS muscle  Click here for file

Paper: PMC3937154
